Paper: PMC8107387
Gene lists read by software from the paper's tables and supplementary files (Rummagene). Names were converted to human gene symbols, whatever the organism studied; row order is not kept.

Column: fgene-12-640266.nxml--Gene
Caption: p = 0.037, and SMAD-specific E3 ubiquitin protein ligase 2 (SMURF2, p = 0.018; **Table 6**)  Functional epigenetic modules from protein–protein interaction networksIL18R1SMURF2ITGB2PTPRCMOB4MYB
Genes (8): ACOT11, CLEC11A, GEMIN8, IFT25, PCSK1N, RPL26L1, SIPA1L2, TOMM7

Column: fgene-12-640266.nxml--Nearest_genes
Caption: p = 0.037, and SMAD-specific E3 ubiquitin protein ligase 2 (SMURF2, p = 0.018; **Table 6**)  Functional epigenetic modules from protein–protein interaction networksIL18R1SMURF2ITGB2PTPRCMOB4MYB
Genes (20): AKR1E2, ARHGAP22, CCDC185, CYP1A1, DDR1, DDX43, DUSP19, FANCD2OS, HOXA4, KCNAB3, KLF14, LRMDA, MPIG6B, NAPRT, NFYA, PM20D1, PSMA8, RNF39, SPEF2, TTLL10

Column: fgene-12-640266.nxml--Gene_seed
Caption: p = 0.037, and SMAD-specific E3 ubiquitin protein ligase 2 (SMURF2, p = 0.018; **Table 6**)  Functional epigenetic modules from protein–protein interaction networksIL18R1SMURF2ITGB2PTPRCMOB4MYB
Genes (6): IL18R1, ITGB2, MOB4, MYB, PTPRC, SMURF2
